Paper: PMC11787387
Source: Rummagene, which extracts columns of genes from supplementary tables. Genes are given as human symbols even where the study used another organism, and not in the table's order.

Column: 41467_2025_56270_MOESM1_ESM.pdf-8-SH2D1A
Genes (57): ACTB, ANXA2, ATP1B3, BTG1, CAMK4, CD2, CD3D, CD3E, CD3G, CD4, CD48, CD52, CD6, CDCA2, CTLA4, CTSD, EMB, EOMES, FLT3LG, FOXP1, GRAP2, GZMA, IL18R1, ITGB7, KLF2, KLRC1, KLRC2, KLRC3, LAG3, LAT, LEF1, LGALS1, LTB, MKI67, NCAM1, NCR1, NCR2, NEIL3, NKG7, PRF1, RFC5, RORA, RPL12, RPL15, RPS6, SELL, SIT1, TBX21, TIGIT, TNF, TOP2A, TPT1, TPX2, TRAF1, TXK, VIM, ZBTB16
